Gene lists read by software from the paper's tables and supplementary files (Rummagene). Names were converted to human gene symbols, whatever the organism studied; row order is not kept.

Genes (11): ABL1 CDK11B CTSZ DPEP1 EIF2S3 MVP PDE4DIP PLXNB2 SHISA2 TASL ZC3H12D
Column: bcj20126a.nxml--Gene
Caption: well as one affecting a gene (CXorf21) encoding for an uncharacterized protein, at relapse (**Table 3**)  Putative novel non-synonymous SNVs detected in the primary and relapsed BCR–ABL1-positive ALL samplesCDC2L1PDE4DIPZC3H12DABL1TMEM46DPEP1MVPCTSZPLXNB2EIF2S3CXorf21

Paper: PMC3317525
